Source: Rummagene, which extracts columns of genes from supplementary tables. Genes are given as human symbols even where the study used another organism, and not in the table's order.

Genes (1373): AAK1, AASDH, ABCA1, ABCB10, ABCG1, ABHD12, ABHD13, ABHD2, ABI1, ABI3BP, ABRAXAS1, ABRAXAS2, ACAP2, ACBD5, ACOT7, ACOX1, ACP2, ACSL5, ACSM5, ACTR2, ADAM10, ADAM28, ADAMTS5, ADAMTSL4, ADD1, ADD3, ADNP, ADNP2, ADPGK, AGA, AGFG1, AGO3, AGPAT3, AGPAT5, AGPS, AHR, AIMP1, AK9, AKAP13, AKAP8L, AKIRIN1, AKTIP, AMPD3, ANAPC10, ANAPC5, ANGPT1, ANKRD12, ANKRD36B, ANKRD44, ANKS1A, ANP32A, ANP32E, ANXA4, AOAH, AP1AR, AP1G1, AP1S2, AP2A1, APH1A, APH1B, API5, APOBEC3C, APOBEC3G, APOOL, APPL1, ARAP1, ARF6, ARFGEF2, ARFIP1, ARGLU1, ARHGAP1, ARHGAP24, ARHGAP25, ARHGAP5, ARHGAP9, ARHGDIB, ARHGEF7, ARID2, ARID4A, ARID4B, ARIH1, ARL11, ARL6IP1, ARL6IP5, ARL6IP6, ARL8B, ARNT, ARPC4, ARPC5, ARPP19, ARRB2, ASAP1, ASB7, ASCC1, ASPH, ATF1, ATF7, ATG12, ATG16L2, ATG3, ATG5, ATG7, ATP11A, ATP2B1, ATP5F1C, ATP6V1A, ATP6V1C1, ATP6V1H, ATP7A, ATXN1L, ATXN7, AUH, B3GNT2, BAG4, BAG5, BATF2, BBIP1, BBS4, BBX, BCAP29, BCAT1, BCL10, BCL2L1, BCL2L13, BCLAF1, BECN1, BET1L, BICD1, BICD2, BICRAL, BID, BIN2, BIRC3, BMP2K, BPTF, BRD10, BRD3, BROX, BST2, BTC, BTF3L4, BTN2A2, C11orf58, C12orf76, C16orf54, C1GALT1, C1QA, C1QC, C1S, C21orf91, C3AR1, C3orf38, C5orf22, C6orf62, CAB39, CAB39L, CACUL1, CALHM6, CALM1, CALR, CALU, CAMK1D, CAMKK2, CAMSAP1, CANX, CAPRIN1, CAPZA2, CARD16, CARMIL1, CASP1, CASP8, CAST, CBFB, CBL, CBLB, CC2D2A, CCAR1, CCDC28A, CCDC50, CCDC88A, CCND1, CCNDBP1, CCNG2, CCNYL1, CCR1, CD163, CD164, CD200R1, CD2AP, CD300A, CD37, CD4, CD40, CD44, CD46, CD48, CD52, CD53, CD58, CD69, CD74, CD84, CD86, CDC40, CDC42, CDC42EP3, CDC42SE2, CDC5L, CDK12, CDKN1B, CDKN2AIP, CDV3, CDYL, CEP350, CEP57, CEP68, CEPT1, CERT1, CFL1, CFLAR, CFP, CHD1, CHMP5, CHPT1, CHURC1, CIAO2A, CITED2, CLCN3, CLEC12A, CLEC2B, CLEC7A, CLIC2, CLIC4, CLINT1, CLIP1, CLMN, CLN5, CMC1, CMPK2, CMTM6, CNBP, CNEP1R1, CNOT1, CNOT6L, CNOT7, CNTRL, COA6, COCH, COL6A1, COLGALT1, COMT, COPA, COPS8, COQ7, COQ8A, CORO1A, CORO1C, COX15, CPD, CPEB2, CPEB3, CPEB4, CPED1, CPM, CPNE3, CPPED1, CREB1, CREBL2, CREBRF, CRLF3, CRTAM, CRYBG1, CSF2RA, CSGALNACT2, CSNK1A1, CSNK2A1, CSPP1, CTNNA1, CTSC, CTSH, CTSS, CTSZ, CUL2, CUL4B, CUL7, CXCL8, CXCR4, CXorf38, CYB5A, CYB5B, CYB5R3, CYB5R4, CYBA, CYBB, CYBRD1, CYLD, CYP1B1, CYP20A1, CYSLTR1, CYTIP, DAAM1, DAPK1, DAPP1, DAZAP2, DBT, DCAF11, DCAF5, DCAF7, DCP1A, DCTN4, DCUN1D1, DDAH1, DDHD1, DDR2, DDX17, DDX18, DDX3X, DDX42, DDX60, DDX60L, DEDD, DEK, DENND1B, DENND5A, DENND6B, DENR, DGKH, DHX36, DHX9, DICER1, DIP2B, DIP2C, DISC1, DLC1, DLD, DLG1, DMXL2, DNAJA2, DNAJB14, DNAJB4, DNAJC18, DNAJC3, DNAL1, DNASE1, DOCK2, DOCK5, DOCK8, DPH6, DPM1, DPY19L4, DPY30, DPYD, DR1, DSC2, DST, DUSP10, DYNC1H1, EAPP, EBAG9, ECE1, ECPAS, EFCAB14, EFR3A, EGFR, EGLN1, EGR1, EHD4, EIF1AX, EIF3A, EIF4E, EIF4E3, EIF5, ELAVL4, ELF1, ELL2, ELOA, EMC4, EMILIN2, EMILIN3, EML4, ENSA, ENTPD4, EPB41L2, EPB41L3, EPRS1, EPS15L1, EPSTI1, ERBIN, ERGIC1, ERICH1, ERLEC1, ERLIN1, ESS2, ESYT2, ETV3, ETV5, EVI2A, EVI2B, EWSR1, EXOC4, EXOC5, EXOC7, EZR, F11R, FAABTP, FAM117B, FAM120AOS, FAM76A, FAM78A, FAM91A1, FANCF, FAR1, FAR2, FBXL3, FBXL5, FBXO28, FBXO9, FCGR2A, FCGR2B, FCGR3B, FCHO2, FEM1B, FERRY3, FGD2, FGD3, FGD4, FGD6, FGF10, FGFR1, FGFR1OP2, FGR, FIG4, FKBP15, FKBP1A, FLI1, FMNL2, FMO2, FN1, FNBP1, FNBP4, FNDC3A, FNIP1, FOLR1, FOS, FOXN2, FOXN3, FPGT, FPR3, FRMD4A, FRMD4B, FTL, FXR1, FYB1, FYRD1, FYTTD1, FZD7, G2E3, G3BP1, G3BP2, GALC, GAPVD1, GAS2L3, GAS7, GASK1B, GATAD1, GBP2, GDAP2, GET3, GFM2, GFPT1, GGTA1, GHITM, GIMAP1, GIMAP2, GIMAP6, GIT2, GLIPR1, GLRX, GLS, GLUD1, GLUD2, GLUL, GM2A, GMFG, GNA13, GNAI3, GNAQ, GNAS, GNB1, GNB4, GNG12, GNRH1, GNS, GOLGA7, GON4L, GPATCH2L, GPBP1L1, GPR132, GPRIN3, GRB2, GRK2, GRK3, GRK6, GSE1, GSN, GSTO1, GTF2B, GTF2F1, GTF2I, GULP1, H1-0, H2AC25, H2AJ, HACD2, HADHA, HAPSTR1, HAT1, HAVCR2, HBP1, HCST, HDAC5, HDAC8, HERC5, HERPUD2, HEXA, HHEX, HIPK1, HIPK2, HM13, HMGB1, HMGN4, HNMT, HNRNPD, HNRNPF, HNRNPH1, HNRNPLL, HNRNPR, HP1BP3, HPS5, HPSE, HSBP1, HSP90AB1, ICE2, IDE, IDH1, IDS, IFI44, IFI44L, IFI6, IFIH1, IFIT1, IFIT2, IFIT3, IFNAR2, IFNGR1, IGF2R, IGFBP5, IGSF6, IKZF1, IL10RA, IL13, IL15, IL16, IL17RA, IL1A, IL1R1, IL6R, IL6ST, ILRUN, IMPA1, ING3, INIP, INO80D, INPP4A, INPP5D, INSR, INTS6, IQGAP1, IQGAP2, IRAG2, IREB2, IRF2, IRF2BP2, IRF8, ISCA1, ISCA2, ITCH, ITGA6, ITGAM, ITGB2, ITM2B, ITPKB, ITPR1, ITPRIPL2, JAK1, JAK2, JAZF1, JCHAIN, JKAMP, JMJD1C, KANSL1, KAT6B, KBTBD2, KBTBD4, KCNE3, KCNK5, KCTD12, KDM3A, KDM5A, KHDC4, KIF2A, KIF5B, KLF12, KLF2, KLF3, KLF4, KLHDC3, KLHL24, KLHL28, KLHL5, KLHL6, KLHL7, KMO, KMT2C, KPNA3, KRAS, KRCC1, KYNU, LACTB, LACTB2, LAMA4, LAMP2, LAP3, LAPTM5, LARP4, LARP4B, LCOR, LCP2, LEMD3, LGALS2, LGALS3, LGALS8, LIFR, LIMA1, LIPA, LITAF, LMAN1, LMBRD1, LMBRD2, LNPEP, LPXN, LRATD2, LRCH1, LRIF1, LRRC40, LRRFIP2, LSG1, LTA4H, LTN1, LY96, LYN, LYPLA1, LYST, LZTFL1, M6PR, MACROH2A1, MAF, MAFB, MAGT1, MAML2, MAN1A1, MANEA, MAP2K5, MAP2K6, MAP3K1, MAP3K2, MAP3K20, MAP3K7, MAP4K5, MAPK1, MAPK14, MAPK3, MAPRE1, MARCHF1, MARCHF5, MARCKS, MAT2B, MBD1, MBD2, MBD4, MBD6, MBLAC1, MBNL1, MBNL2, MBP, MCEE, MCOLN3, MDM2, MED1, MED19, MED28, MED30, MED31, MEF2C, MEGF9, MET, METTL14, MFNG, MFSD1, MGA, MGAT4A, MIB1, MICU1, MIER3, MIS18BP1, MLX, MMADHC, MNDA, MOB1A, MORF4L1, MOSPD1, MPC1, MPZL1, MR1, MRPL42, MRPS18A, MRPS18C, MRPS22, MRPS31, MS4A4A, MS4A6A, MS4A7, MSANTD4, MSL2, MTF2, MTHFD2, MTM1, MTPAP, MTUS2, MVB12B, MX1, MXD1, MXI1, MYCBP2, N4BP2L1, NAA50, NADK, NBAS, NBEAL1, NBN, NBR1, NCEH1, NCF2, NCF4, NCK1, NCOA3, NCOA4, NDRG2, NDUFA12, NDUFA7, NDUFB8, NEDD9, NEK1, NEK7, NFE2L2, NFIA, NFKB2, NFX1, NFYA, NFYC, NGDN, NIBAN1, NIPAL3, NKTR, NMI, NMRK1, NMT1, NOL7, NONO, NPC1, NPL, NPTN, NR3C1, NRIP1, NRP2, NSFL1C, NSL1, NSUN3, NSUN4, NT5C3A, NUCKS1, NUDT21, NUDT3, NUMA1, NUP210, NUP58, NXPE3, OAS1, OAS2, OASL, OGDH, OGFRL1, OPTN, ORC3, ORMDL1, OSBP, OSBPL11, OSBPL3, OSBPL8, OSER1, OSGEPL1, OSTF1, OSTM1, OTUD1, OVGP1, P2RX7, PACSIN2, PAFAH1B1, PAG1, PAK1, PAK2, PALB2, PALMD, PALS1, PAPOLA, PARP14, PARP4, PARP9, PARVG, PATL1, PBRM1, PBXIP1, PCBD2, PCBP2, PCGF5, PCM1, PCMT1, PCMTD1, PCNP, PCYOX1, PDCD10, PDE4DIP, PDE7A, PDGFC, PDGFD, PDK1, PDK3, PDLIM5, PDP1, PEG3, PEX13, PEX19, PEX3, PFKFB3, PGK1, PGRMC1, PHACTR2, PHAX, PHF11, PHF3, PIAS1, PICALM, PIK3AP1, PIK3C2A, PIK3CB, PIK3CD, PIK3CG, PIK3IP1, PIK3R1, PIK3R4, PILRA, PIN4, PIP4K2A, PKN2, PLAAT4, PLAGL1, PLCB2, PLEC, PLEK, PLEKHB2, PLEKHF2, PLPBP, PLSCR1, PLXDC2, PNISR, PNPLA8, PNPT1, PNRC1, PNRC2, POC5, POGK, POLDIP3, POLK, POLR1D, POT1, PPCDC, PPFIA1, PPFIBP2, PPIG, PPM1A, PPM1K, PPP1CB, PPP1R2, PPP2CB, PPP2R5C, PPP2R5D, PPP3R1, PPP4R3A, PPP4R3B, PPT1, PPTC7, PRAG1, PRDX3, PRELID3B, PREX1, PRIM1, PRIM2, PRKAA1, PRKACB, PRKAR1A, PRKCB, PRKCI, PRKD3, PRNP, PRPF40A, PSAP, PSD3, PSEN1, PSENEN, PSMA3, PSMB4, PSMC2, PSME1, PTAFR, PTGER4, PTGR1, PTGR3, PTK2B, PTP4A2, PTPRA, PUS10, PUS7L, PXK, QKI, QSER1, RAB11FIP1, RAB12, RAB14, RAB18, RAB5A, RAB7A, RAB8B, RAB9A, RABGAP1L, RAC1, RAC2, RAD21, RAD23A, RALB, RAP1B, RAP1GDS1, RAP2B, RAP2C, RAPGEF2, RARS2, RASA2, RBBP4, RBCK1, RBM12B, RBM17, RBM18, RBM22, RBM39, RBM43, RBM47, RBM5, RBMS3, RC3H2, RCHY1, RCSD1, RDX, RECQL, REEP5, REL, REPS1, RESF1, RFC3, RFC5, RGS10, RHEB, RHOA, RHOQ, RIC1, RIF1, RIGI, RIOK3, RIPK1, RIPK3, RIT1, RMND5A, RNASE6, RNASET2, RNF114, RNF115, RNF13, RNF130, RNF138, RNF14, RNF144B, RNF170, RNF213, RNF38, RNPC3, ROCK1, RPAIN, RPF1, RPRD1A, RPS6KA3, RPS6KB1, RRAGD, RREB1, RRM1, RSAD2, RSF1, RSRC1, RTN4, RUFY2, S100A9, SAMD9L, SAMHD1, SAMSN1, SAP18, SAP30, SAP30L, SART3, SAT1, SBF2, SBNO1, SCAF11, SCAF8, SCAMP1, SCARB1, SCARB2, SCOC, SCPEP1, SDC3, SDCBP, SDE2, SDHAF4, SDHB, SDHD, SEC14L1, SEC22B, SEC23A, SEC23B, SECISBP2L, SEL1L, SELENOK, SELENOT, SELPLG, SEMA3C, SEPTIN11, SEPTIN2, SEPTIN7, SERBP1, SERINC3, SERP1, SERPINB1, SERPINB9, SESTD1, SET, SETX, SF3B1, SFR1, SFT2D1, SGMS1, SGMS2, SH3BGRL, SIGLEC1, SKIC3, SKIC8, SKP1, SLA, SLAIN2, SLAMF8, SLC11A2, SLC16A6, SLC25A36, SLC25A37, SLC25A40, SLC25A46, SLC29A3, SLC2A13, SLC2A5, SLC35E3, SLC39A6, SLC39A9, SLC49A4, SLC66A3, SLC71A1, SLC7A7, SLC8A1, SLC8B1, SLC9A9, SLCO2B1, SLF1, SLFN5, SLK, SLMAP, SLN, SMAD3, SMAD5, SMARCA2, SMC3, SMIM14, SMIM15, SMURF2, SNAP23, SNAPC3, SNAPIN, SNIP1, SNRK, SNW1, SNX10, SNX11, SNX13, SNX15, SNX2, SNX3, SNX6, SNX9, SOAT1, SOS2, SOX5, SP1, SP100, SP110, SPCS2, SPCS3, SPEN, SPG11, SPI1, SPIN1, SPIRE1, SPPL3, SPTBN1, SQOR, SQSTM1, SREK1, SRGAP2, SRGAP2C, SRGN, SRPK2, SRPRA, SRRM1, SRSF1, SRSF10, SRSF11, SRSF3, SRSF7, SS18, SSH1, ST8SIA4, STAC3, STAG2, STAM2, STARD5, STAT1, STAT5B, STIM2, STIP1, STK10, STK24, STK4, STX11, STXBP2, SUMO1, SUOX, SUPT16H, SUPT4H1, SWAP70, SYK, SYNCRIP, SYNPO2, SYPL1, TACC1, TAF1B, TAGAP, TANK, TAOK1, TAPBPL, TBC1D12, TBC1D15, TBCC, TBL1XR1, TCERG1, TCF4, TCF7L2, TCN2, TDRD7, TENT2, TET3, TFAM, TFEC, TGFBR2, TGOLN2, TGS1, THEM4, THEMIS2, THUMPD3, TIA1, TIMP3, TIPRL, TLE4, TLR2, TLR3, TLR7, TLR8, TM9SF2, TMBIM4, TMBIM6, TMCC1, TMED2, TMED4, TMED5, TMED8, TMEM106A, TMEM123, TMEM128, TMEM184A, TMEM245, TMEM259, TMEM33, TMEM37, TMEM41B, TMEM70, TMEM9B, TMX1, TNFAIP3, TNFAIP8, TNFRSF21, TNFSF13, TNFSF13B, TNKS2, TNPO1, TNRC6B, TOB1, TOMM22, TOR1AIP1, TOX4, TPD52, TPP1, TPR, TPRKB, TRAK1, TRAM1, TRAPPC6A, TRIB1, TRIM14, TRIM22, TRIM23, TRIM38, TRMT11, TRPS1, TRPV2, TXNIP, U2SURP, UBA6, UBB, UBC, UBE2B, UBE2D1, UBE2D3, UBE2H, UBE2K, UBE2N, UBE2W, UBE3C, UBR2, UBXN11, UBXN4, UBXN6, UBXN7, UCHL5, UCP2, UFL1, UFM1, UGGT2, UHMK1, ULK4, UNC93B1, UQCR10, USO1, USP1, USP16, USP30, USP33, USP4, USP47, USP9X, UTP23, UTRN, UVRAG, VAMP3, VAMP8, VEGFA, VIPAS39, VPS13B, VPS26C, VPS29, VPS8, VTA1, VTI1A, VTI1B, WAC, WAPL, WASHC4, WBP11, WDFY2, WDFY3, WDR1, WDR48, WIPF1, WNK1, WSB1, WTAP, WWP1, XAF1, XPO7, XRN1, YBX1, YLPM1, YME1L1, YPEL2, YTHDF3, YWHAZ, YY1, ZBTB38, ZC3H12D, ZCCHC2, ZDHHC21, ZEB1, ZFAND5, ZFAND6, ZFR, ZFYVE16, ZFYVE21, ZMYND8, ZNF101, ZNF106, ZNF148, ZNF160, ZNF207, ZNF24, ZNF274, ZNF292, ZNF350, ZNF438, ZNF493, ZNF567, ZNF621, ZNF644, ZNF652, ZNF655, ZNF706, ZNF764, ZNF765, ZNF800, ZNF93, ZRANB2, ZSCAN30, ZW10, ZYG11B
Column: 41598_2020_74391_MOESM1_ESM.xlsx-Supplementary_Data_8-Unnamed_3
Caption: of genes significantly up- and downregulated in LA can be found in Supplementary Data **S1**  Supplementary information 1

Genes (506): AASDHPPT, ABHD16A, ABHD2, ABHD4, ACTR2, ACTR3, ADD2, AGGF1, AGO1, AGO2, AGPAT3, AGRN, AIP, AKAP13, AKIRIN2, ALKBH8, ALYREF, AMBRA1, ANKRD11, AP5M1, APH1A, APOL2, APOL3, APOOL, APPBP2, AQR, ARF3, ARHGAP17, ARHGAP18, ARHGAP9, ARHGDIB, ARHGEF11, ARHGEF2, ARIH1, ARSB, ASAP1, ASXL2, ATAD2, ATF2, ATF7IP, ATG13, ATP6V1B2, ATP6V1G1, AVPI1, B3GNT2, BBX, BCAP29, BCL2L1, BLVRA, BMAL2, BMPR2, BOD1L1, BRD2, BRD7, BRSK1, BRWD3, BSG, BTBD7, BTN3A3, C1QTNF7, C2, C6orf89, CALD1, CAPRIN1, CAVIN1, CBL, CBX4, CCDC50, CCDC85A, CCL19, CCNYL1, CD83, CDC42, CDC50A, CDC50B, CDK12, CDKN2A, CDS2, CDYL2, CENPT, CEP104, CERS6, CGGBP1, CHAF1A, CHD4, CHIC2, CHST11, CHTF8, CIDEB, CLCN7, CLIP4, CLUH, CMKLR1, CNNM3, CNOT1, COL11A2, COXFA4L3, CPSF6, CPVL, CRTC2, CSNK1E, CSNK2A1, CSTF2T, CTSC, CWC15, CXCL2, CYB561, CYTH4, DAXX, DCAF7, DCBLD1, DCP2, DCTN5, DDA1, DEDD, DERA, DESI2, DGKA, DHRSX, DIAPH1, DOK2, DPF2, DR1, DUSP3, DYRK2, EDNRA, EHD4, EIF2AK2, EIF2S1, EIF3K, EIF5A, ELMO1, ENC1, ENDOV, ENTR1, EP400, EPRS1, ERC1, ERH, ETS1, ETV6, EXOC7, FAF2, FGF6, FGFR1, FGFR1OP2, FLVCR2, FZD5, GAB1, GALM, GALNT7, GAS1, GAS7, GCLM, GFPT1, GIGYF1, GINS3, GJC1, GLG1, GLIPR1, GLIPR2, GMEB1, GMPR, GNA11, GNB1, GNG12, GOLGA2, GOLIM4, GOLPH3L, GOPC, GPANK1, GPC6, GPR180, GSK3B, GSTK1, GTF2E1, HECTD1, HIRIP3, HLA-A, HLA-DQB1, HLA-G, HMG20B, HMGXB3, HNRNPK, HOOK3, HP1BP3, HRCT1, ICAM1, ICOSLG, IER3, IER5, IFI27L1, IFIH1, IFITM1, IFNAR2, IL11RA, IL13RA1, IL1RN, IL2RG, IL4I1, IL6ST, INO80B, INO80D, ISG15, ITGB2, ITPKB, ITPRIPL2, JAK1, JUN, JUNB, JUP, KAT6B, KCNK1, KDM4B, KDM6B, KIAA1143, KIF13B, KLF12, KLF13, KLHDC3, KMT5A, KPNA4, LACC1, LAT, LCP1, LDAF1, LEPROT, LGALS3BP, LGI4, LMAN2, LMO4, LPAR1, LPGAT1, LPP, LRCH2, LRRC8C, LSM14B, LTBP1, LYAR, LYPLA2, MACF1, MAFB, MAPK14, MAPRE2, MAPRE3, MARCHF6, MARCKS, MARK4, MAX, MDK, MED1, MED13L, MEGF9, MFHAS1, MGAT1, MIA3, MICB, MIS18A, MLEC, MLLT10, MLX, MMP24OS, MOB1A, MOXD1, MPDU1, MPZL1, MR1, MREG, MRPL14, MRPL49, MRPS10, MRPS18A, MTA1, MTMR14, MTSS1, MX2, NAPG, NAPRT, NAV1, NDUFAB1, NECTIN2, NEU4, NFAT5, NFATC2IP, NFKB2, NFKBIB, NOL9, NPC1, NPM2, NR1H2, NRAS, NREP, NRP2, NSD3, NUTF2, NXPE3, OAS2, OAS3, OASL, OPN3, ORAI2, OSBP, OTUD5, PABIR1, PAFAH1B2, PARP9, PBX2, PDXDC1, PEX16, PIK3CG, PIP5K1A, PLA2G12A, PLA2G6, PLD3, PLEK, PLEKHA3, PLEKHG3, PLTP, PNKD, POLD3, POLR3C, PPA1, PPFIBP1, PPP1R12A, PPP4C, PPP4R3A, PRKAR1A, PRKAR1B, PRRC1, PRXL2C, PSIP1, PSKH1, PSMD11, PSME3, PSME3IP1, PTBP3, PTP4A3, PTPN4, PVR, QKI, RAB14, RAB18, RAB2A, RAB35, RAB5C, RAB8A, RABGAP1L, RALA, RALBP1, RAMAC, RAP2A, RAPGEF2, RASAL2, RASGRP2, RBM23, RBM25, RBMS1, REC8, REXO2, RFLNB, RFX2, RGS5, RILPL2, RIT1, RNF144B, RNF213, RNF214, RNF44, ROCK2, RYBP, SAV1, SCAF11, SCAF4, SCAPER, SCARB2, SDAD1, SDC2, SECISBP2, SERPINA1, SET, SGO2, SH3GLB1, SHFL, SINHCAF, SLAIN2, SLC16A4, SLC17A5, SLC22A7, SLC31A2, SLC35C1, SLC35F6, SMAD2, SMAD3, SMAD5, SMARCAL1, SNAP29, SNRPB, SNTB2, SNX27, SON, SP1, SPATA2, SPATS2L, SRGAP2, SRRM1, SRRM2, SSB, ST6GALNAC4, STAT1, STT3A, SUCNR1, SUPT6H, SZRD1, TBC1D24, TBC1D5, TBXA2R, TCAF1, TCF25, TCF7L2, TES, TESC, TEX264, TGIF2, THAP6, TINF2, TIPRL, TKT, TMCC1, TMEM229B, TMEM50A, TMEM53, TMOD3, TMSB10, TMX4, TNIP1, TOB2, TOX4, TPM3, TPM4, TRAF1, TRAM2, TRAPPC10, TRIB3, TRIM14, TRIM21, TRIM25, TRIM6, TRIO, TRIOBP, TTC9C, TXNDC2, UBALD2, UBE2D4, UBE2G1, UBE2J1, UBE2N, UBE2Q1, UBE2Z, UBE4B, UBFD1, UBN1, UBN2, UBQLN1, USF2, USP1, USP31, USP34, USP37, VAMP2, VCPIP1, VGLL4, VPS33A, VPS35, VRK3, WASF2, WASL, WDR81, WDTC1, WHR1, WIPF1, WIPI2, XAB2, XAF1, XPR1, YBEY, YJU2, YY1, ZBTB21, ZBTB8A, ZC3H4, ZDHHC5, ZDHHC7, ZFP36L2, ZFP90, ZFR, ZFTRAF1, ZFY, ZMAT3, ZNF134, ZNF142, ZNF148, ZNF33B, ZNF347, ZNF609, ZNF655, ZNF678
Column: 41598_2020_74391_MOESM1_ESM.xlsx-Supplementary_Data_9-Data_S9_Honeydew1_module_gene_list
Caption: of genes significantly up- and downregulated in LA can be found in Supplementary Data **S1**  Supplementary information 1

Genes (480): AASDHPPT, ABHD2, ABHD4, ACTR2, ACTR3, ADD2, AGGF1, AGO1, AGO2, AGPAT3, AGRN, AIP, AKAP13, AKIRIN2, ALKBH8, ALYREF, AMBRA1, ANKRD11, AP5M1, APH1A, APOL2, APOL3, APOOL, APPBP2, AQR, ARF3, ARHGAP17, ARHGAP18, ARHGAP9, ARHGDIB, ARHGEF11, ARHGEF2, ARIH1, ARSB, ASAP1, ASXL2, ATAD2, ATF2, ATF7IP, ATG13, ATP6V1B2, ATP6V1G1, AVPI1, B3GNT2, BBX, BCAP29, BCL2L1, BLVRA, BMAL2, BMPR2, BOD1L1, BRD7, BRSK1, BRWD3, BSG, BTN3A3, C1QTNF7, C6orf89, CALD1, CAPRIN1, CAVIN1, CBL, CBX4, CCDC50, CCDC85A, CCL19, CCNYL1, CD83, CDC42, CDC50A, CDC50B, CDK12, CDKN2A, CDS2, CDYL2, CENPT, CEP104, CERS6, CGGBP1, CHAF1A, CHD4, CHIC2, CHST11, CHTF8, CIDEB, CLCN7, CLIP4, CLUH, CMKLR1, CNNM3, CNOT1, COXFA4L3, CPSF6, CPVL, CRTC2, CSNK1E, CSNK2A1, CSTF2T, CTSC, CWC15, CXCL2, CYB561, CYTH4, DCAF7, DCBLD1, DCP2, DCTN5, DDA1, DEDD, DERA, DGKA, DHRSX, DIAPH1, DOK2, DPF2, DR1, DUSP3, DYRK2, EDNRA, EHD4, EIF2AK2, EIF2S1, EIF3K, EIF5A, ELMO1, ENC1, ENDOV, ENTR1, EP400, EPRS1, ERC1, ERH, ETS1, ETV6, EXOC7, FAF2, FGF6, FGFR1, FGFR1OP2, FLVCR2, FZD5, GAB1, GALM, GALNT7, GAS1, GAS7, GCLM, GFPT1, GIGYF1, GINS3, GJC1, GLIPR1, GLIPR2, GMEB1, GMPR, GNA11, GNB1, GNG12, GOLGA2, GOLIM4, GOLPH3L, GOPC, GPC6, GPR180, GSK3B, GSTK1, GTF2E1, HECTD1, HIRIP3, HMG20B, HMGXB3, HNRNPK, HOOK3, HP1BP3, HRCT1, ICAM1, IER5, IFIH1, IFITM1, IFNAR2, IL11RA, IL13RA1, IL1RN, IL2RG, IL4I1, IL6ST, INO80B, INO80D, ISG15, ITGB2, ITPKB, ITPRIPL2, JAK1, JUN, JUNB, JUP, KAT6B, KCNK1, KDM4B, KDM6B, KIAA1143, KIF13B, KLF12, KLHDC3, KMT5A, KPNA4, LACC1, LAT, LCP1, LDAF1, LEPROT, LGALS3BP, LGI4, LMAN2, LMO4, LPAR1, LPGAT1, LPP, LRCH2, LRRC8C, LSM14B, LTBP1, LYAR, LYPLA2, MACF1, MAFB, MAIP1, MAPK14, MAPRE2, MAPRE3, MARCHF6, MARCKS, MARK4, MAX, MDK, MED1, MED13L, MEGF9, MFHAS1, MGAT1, MIA3, MIS18A, MLEC, MLLT10, MLX, MOB1A, MOXD1, MPDU1, MPZL1, MR1, MREG, MRPL14, MRPL49, MRPS10, MRPS18A, MTA1, MTMR14, MTSS1, MX2, NAPG, NAV1, NDUFAB1, NECTIN2, NFAT5, NFATC2IP, NFKB2, NFKBIB, NOL9, NPC1, NPM2, NR1H2, NRAS, NREP, NRP2, NSD3, NUTF2, NXPE3, OAS2, OAS3, OASL, OPN3, ORAI2, OSBP, OTUD5, PABIR1, PAFAH1B2, PARP9, PEX16, PIK3CG, PIP5K1A, PLA2G12A, PLA2G6, PLD3, PLEK, PLEKHA3, PLEKHG3, PLTP, PNKD, POLD3, POLR3C, PPA1, PPFIBP1, PPP1R12A, PPP4C, PPP4R3A, PRKAR1A, PRKAR1B, PRRC1, PRXL2C, PSIP1, PSKH1, PSMD11, PSME3, PSME3IP1, PTBP3, PTPN4, PVR, QKI, RAB14, RAB18, RAB2A, RAB35, RAB5C, RAB8A, RABGAP1L, RALA, RALBP1, RAMAC, RAP2A, RAPGEF2, RASAL2, RASGRP2, RBM23, RBM25, RBMS1, REC8, REXO2, RFLNB, RFX2, RILPL2, RIT1, RNF144B, RNF213, RNF214, RNF44, ROCK2, RYBP, SAV1, SCAF11, SCAF4, SCAPER, SCARB2, SDAD1, SDC2, SECISBP2, SERPINA1, SET, SGO2, SH3GLB1, SHFL, SINHCAF, SLAIN2, SLC16A4, SLC17A5, SLC22A7, SLC31A2, SLC35C1, SLC35F6, SMAD2, SMAD3, SMAD5, SMARCAL1, SNAP29, SNRPB, SNX27, SON, SP1, SPATA2, SPATS2L, SRGAP2, SRRM1, SRRM2, SSB, ST6GALNAC4, STAT1, STT3A, SUCNR1, SUPT6H, SZRD1, TBC1D24, TBC1D5, TBXA2R, TCAF1, TCF25, TCF7L2, TES, TESC, TEX264, TGIF2, THAP6, TINF2, TIPRL, TKT, TMCC1, TMEM229B, TMEM50A, TMEM53, TMOD3, TMSB10, TMX4, TNIP1, TOB2, TOX4, TPM3, TPM4, TRAF1, TRAM2, TRAPPC10, TRIB3, TRIM14, TRIM21, TRIM25, TRIM6, TRIO, TRIOBP, TTC9C, TXNDC2, UBALD2, UBE2D4, UBE2G1, UBE2J1, UBE2N, UBE2Q1, UBE2Z, UBE4B, UBFD1, UBN1, UBN2, UBQLN1, USF2, USP1, USP31, USP34, USP37, VAMP2, VCPIP1, VGLL4, VPS33A, VPS35, VRK3, WASF2, WASL, WDTC1, WIPF1, WIPI2, XAB2, XAF1, XPR1, YBEY, YJU2, YY1, ZBTB21, ZBTB8A, ZC3H4, ZDHHC5, ZDHHC7, ZFP36L2, ZFP90, ZFR, ZFTRAF1, ZFY, ZMAT3, ZNF134, ZNF142, ZNF148, ZNF33B, ZNF347, ZNF609, ZNF655, ZNF678
Column: 41598_2020_74391_MOESM1_ESM.xlsx-Supplementary_Data_9-Unnamed_3
Caption: of genes significantly up- and downregulated in LA can be found in Supplementary Data **S1**  Supplementary information 1

Genes (311): ABI3, ACAA1, ACP1, ACTR3, ADA2, ADAM10, ADAM17, ADAM8, ADAP1, ADGRE2, AGPS, AGTRAP, AIF1, AK2, ALDH3B1, ALOX5, ALYREF, ANP32A, AP3B1, AP3D1, APC, APIP, AQP9, ARHGAP18, ARHGAP26, ARHGAP30, ARHGAP4, ARHGDIB, ARHGEF10L, ARHGEF40, ASAH1, ASB13, ATF5, ATL3, ATP6AP2, ATP6V0B, ATP6V1F, ATXN7, AZI2, B3GALT4, B3GNT5, B3GNT7, BLVRB, BMP2K, BNIP3L, C14orf119, C19orf84, C1orf174, C6orf62, CAPG, CAPS, CBX3, CBX5, CCNY, CCR5, CCRL2, CD14, CD276, CD300A, CD47, CD72, CD86, CDS2, CENPQ, CHCHD10, CLEC4A, CMTM7, CNDP2, CNPY3, COMT, COQ2, CORO2A, COX5B, CSF1R, CSF3R, CSTB, CTDSPL2, CTSB, CTSL, CTTNBP2NL, CUEDC1, CUL4B, CXCL16, CYTH1, DAZAP2, DBI, DCAF7, DEDD2, DNTTIP1, DOCK5, DOK3, DUSP7, DYNC1H1, EFHD2, EGFR, EIF2AK2, ENDOD1, ENG, ENO1, EPHB2, ERP27, EXOC6, FAM120AOS, FAM204A, FCER1G, FERMT3, FKBP15, FMNL1, FRYL, FUOM, GALNT6, GBGT1, GGA2, GNG2, GNG5, GNGT2, GNS, GPN3, GPNMB, GRB2, GRN, HAND1, HAVCR2, HFE, HNRNPD, HPCAL1, HPSE, HSD17B11, HVCN1, IFNGR2, IL13RA1, INAFM2, IRF5, ITGAX, ITGB8, ITM2B, IVD, KDM6B, KLF3, KLHL7, KMT2C, LACTB2, LAIR1, LCN6, LGALS9, LILRA5, LILRB1, LILRB2, LILRB3, LNP1, LPCAT2, LRRC25, LRRC8C, LRRC8D, LST1, LZIC, MAGOHB, MAPK1, MAPK9, MAPKAP1, MARCO, MCFD2, MIF4GD, MRPL57, MT1F, MT1G, MT1M, MYD88, MYL6, MYO1F, NAA15, NAA20, NAAA, NAGA, NAT1, NCBP2, NDFIP1, NFYA, NINJ1, NLN, NOXA1, OAS2, ORMDL2, OTULINL, PAPSS2, PARP11, PCK2, PDXK, PGD, PGK1, PHAF1, PHF21A, PIAS2, PILRA, PITPNA, PLA2G4A, PLAUR, PLEK2, PLEKHO2, POMP, PPARGC1B, PPP1R15A, PREPL, PRKCD, PRPF4, PRR13, PSMB3, PTAFR, PTPN18, PTPN6, PTPRJ, PYCARD, RAB10, RAB7A, RAB8B, RAC1, RAP1GDS1, RARG, RBM12B, RBSN, RBX1, REEP4, RELT, RGS19, RHEB, RIN3, RNF19B, RRAS, RWDD2B, RXRA, SASH3, SCAMP2, SCFD1, SEPTIN4, SERBP1, SERPINB1, SERPINE1, SFR1, SGPL1, SIGLEC7, SIGLEC9, SIRPA, SLC15A3, SLC15A4, SLC16A1, SLC30A1, SLC33A1, SLC36A4, SLC41A2, SLC66A2, SLC8A1, SLC8B1, SMARCC1, SNRNP27, SNX1, SNX3, SORBS3, SPATA24, SPP1, STARD3NL, STEAP3, STING1, SUMO3, SURF1, SYK, SYNCRIP, SYNGR2, SYNJ2, TAOK3, TBC1D20, TBL1XR1, TESK2, TEX2, TFEB, TIPE2, TLN1, TMEM220, TMEM86A, TMEM87B, TMSB4X, TOLLIP, TP53, TPM3, TRAPPC9, TRERF1, TRIQK, TRPV2, TSN, TSPYL5, TWF2, TYMP, UBASH3B, UBE2A, UBE2W, UNC93B1, USF2, UTP3, VASH1, VASP, VAV1, VCAM1, VEGFA, WDR5B, XRCC4, ZCCHC10, ZCCHC7, ZMYND15, ZNF383, ZNF688, ZNF880, ZWILCH
Column: 41598_2020_74391_MOESM1_ESM.xlsx-Supplementary_Data_10-Data_S10_Navajowhite2_module_gene_list
Caption: of genes significantly up- and downregulated in LA can be found in Supplementary Data **S1**  Supplementary information 1

Genes (295): ABI3, ACAA1, ACP1, ACTR3, ADA2, ADAM10, ADAM17, ADAM8, ADAP1, ADGRE2, AGPS, AGTRAP, ALDH3B1, ALYREF, ANP32A, AP3B1, AP3D1, APC, APIP, AQP9, ARHGAP18, ARHGAP26, ARHGAP30, ARHGAP4, ARHGDIB, ARHGEF10L, ARHGEF40, ASAH1, ASB13, ATF5, ATL3, ATP6AP2, ATP6V0B, ATP6V1F, ATXN7, AZI2, B3GNT5, B3GNT7, BLVRB, BMP2K, BNIP3L, C14orf119, C19orf84, C1orf174, C6orf62, CAPG, CAPS, CBX3, CBX5, CCNY, CCR5, CCRL2, CD14, CD276, CD300A, CD47, CD72, CD86, CDS2, CENPQ, CLEC4A, CMTM7, CNDP2, CNPY3, COMT, COQ2, CORO2A, COX5B, CSF1R, CSF3R, CSTB, CTDSPL2, CTSB, CTSL, CTTNBP2NL, CUEDC1, CUL4B, CXCL16, CYTH1, DAZAP2, DBI, DCAF7, DEDD2, DNTTIP1, DOCK5, DOK3, DUSP7, DYNC1H1, EFHD2, EGFR, EIF2AK2, ENDOD1, ENG, ENO1, EPHB2, ERP27, EXOC6, FAM120AOS, FCER1G, FERMT3, FKBP15, FMNL1, FRYL, FUOM, GALNT6, GBGT1, GGA2, GNG2, GNG5, GNGT2, GNS, GPN3, GPNMB, GRB2, GRN, HAND1, HAVCR2, HFE, HNRNPD, HPCAL1, HPSE, HSD17B11, HVCN1, IL13RA1, IRF5, ITGAX, ITGB8, ITM2B, IVD, KDM6B, KLF3, KLHL7, KMT2C, LACTB2, LCN6, LNP1, LPCAT2, LRRC25, LRRC8C, LRRC8D, LZIC, MAGOHB, MAPK1, MAPK9, MAPKAP1, MARCO, MCFD2, MIF4GD, MRPL57, MT1F, MT1G, MT1M, MYD88, MYL6, MYO1F, NAA15, NAA20, NAAA, NAGA, NAT1, NCBP2, NDFIP1, NFYA, NINJ1, NLN, NOXA1, OAS2, ORMDL2, OTULINL, PAPSS2, PARP11, PCK2, PDXK, PGD, PGK1, PHAF1, PHF21A, PIAS2, PILRA, PITPNA, PLA2G4A, PLAUR, PLEK2, PLEKHO2, POMP, PPARGC1B, PPP1R15A, PREPL, PRKCD, PRPF4, PRR13, PTAFR, PTPN18, PTPN6, PTPRJ, PWWP3A, PYCARD, RAB10, RAB7A, RAB8B, RAC1, RAP1GDS1, RARG, RBM12B, RBSN, RBX1, REEP4, RELT, RGS19, RHEB, RIN3, RNF19B, RRAS, RWDD2B, RXRA, SASH3, SCAMP2, SCFD1, SEPTIN4, SERBP1, SERPINB1, SERPINE1, SFR1, SGPL1, SIGLEC7, SIGLEC9, SIRPA, SLC15A3, SLC15A4, SLC16A1, SLC30A1, SLC33A1, SLC36A4, SLC41A2, SLC66A2, SLC8A1, SLC8B1, SMARCC1, SNX1, SNX3, SORBS3, SPATA24, SPP1, STARD3NL, STEAP3, STING1, SUMO3, SURF1, SYK, SYNCRIP, SYNGR2, SYNJ2, TAOK3, TBC1D20, TBL1XR1, TESK2, TEX2, TFEB, TIPE2, TLN1, TMEM220, TMEM86A, TMEM87B, TMSB4X, TOLLIP, TP53, TPM3, TRAPPC9, TRERF1, TRIQK, TRPV2, TSN, TSPYL5, TWF2, TYMP, UBASH3B, UBE2A, UBE2W, UNC93B1, USF2, UTP3, VASH1, VASP, VAV1, VCAM1, VEGFA, WDR5B, XRCC4, ZCCHC10, ZCCHC7, ZMYND15, ZNF383, ZNF688, ZNF880, ZWILCH
Column: 41598_2020_74391_MOESM1_ESM.xlsx-Supplementary_Data_10-Unnamed_3
Caption: of genes significantly up- and downregulated in LA can be found in Supplementary Data **S1**  Supplementary information 1

Genes (544): A4GALT, ABHD15, ACRBP, ACVR1B, ACVR2B, ADAM28, ADAP1, ADAR, ADGRE5, ADIPOR1, AGER, AGPAT3, AIP, AK2, AK4, AKIRIN2, ANXA5, AP1S1, AP2A1, ARHGAP10, ARHGAP26, ARHGEF3, ARL4A, ARL4D, ARMC7, ARMH1, ASCL2, ASF1B, ASH2L, ATF6, ATP10B, ATP13A3, B4GALT1, BAX, BAZ1A, BAZ2A, BBS12, BCL10, BCL2A1, BHLHE41, BMPR2, BTD, BZW1, C10orf90, C1orf56, C4orf46, CA5B, CADM3, CALCRL, CALR, CAMK1, CAMK1D, CAMK2B, CANX, CBR3, CCDC134, CCDC47, CCL2, CCL7, CCL8, CCNA2, CCR3, CCSER2, CD300LF, CD44, CD47, CD70, CD74, CD80, CD86, CDC40, CDK8, CDYL, CEBPB, CELF2, CES2, CFB, CHAC2, CHFR, CLCN1, CLCN3, CLDN23, CLEC4E, CMKLR1, CNOT7, CNPY3, COMMD2, CP, CPE, CPSF2, CRADD, CREB1, CREBRF, CSF1, CSF2RB, CSNK1G1, CTXND1, CXCL8, CYTH2, DCAF11, DCAF15, DCAF16, DDHD1, DENND3, DESI1, DGCR2, DHX58, DLAT, DNAJA1, DNAJB12, DNAJC14, DNM1L, DNMT3A, DNPH1, DOK1, DRAM1, DSC2, DSP, DTX3L, DUSP1, DUSP11, DUSP3, DYNLT1, E2F3, EFCAB14, EHD1, EIF2AK4, EIF4E3, ELAPOR1, ELAVL1, ELK3, ELP2, ELP5, EMILIN2, EPB41L3, EPHA10, EPHA4, EPHB2, ERC1, ERCC6L2, ERICH1, ERV3-1, ETV6, ETV7, FAM219B, FAM222B, FAS, FASTKD5, FBXO7, FGD3, FILIP1, FLOT2, FLT3LG, FOXP1, FUT4, FZD4, G6PC3, GALNT15, GATM, GBP4, GCLC, GCNT1, GDPGP1, GIMAP8, GK, GOLGA5, GOPC, GOSR1, GPD2, GPR84, GRINA, GSK3A, GSN, GUCD1, GYG1, HBE1, HCCS, HELZ2, HESX1, HEXIM1, HIVEP1, HIVEP3, HLA-A, HLA-B, HLA-C, HLA-DOA, HLA-F, HLA-G, HNF4A, HNRNPC, HNRNPH1, HOXD11, HSD17B14, HSPA4, ICAM1, IFI16, IFI35, IFIT5, IGF1R, IGF2BP3, IGF2R, IKZF5, IL13RA1, IL18RAP, IL1RN, IL27RA, IL2RA, ILF3, INO80D, INSL3, INTS6, IRAK2, IRAK3, IRF2BPL, IRF7, ISG20L2, JUND, KAT5, KCNH6, KCNJ14, KCNJ2, KCTD5, KDM2A, KDM6B, KLF4, KLHDC7B, KLHL6, KPNA1, KRT86, KYNU, L3MBTL2, LAIR2, LCP2, LEPROTL1, LPP, LRCH4, LRP12, LRRFIP1, LSR, LYRM2, LYSMD2, MAFF, MAML3, MAP2K1, MAP3K5, MAP4, MAPK1IP1L, MAST2, MBD1, MBNL1, MBNL2, MCL1, MCTP2, MDM2, MED11, MET, METTL15, MFAP3, MFHAS1, MGAT2, MIDEAS, MKLN1, MMRN2, MPLKIP, MREG, MRPL44, MRTFA, MSL3, MT1E, MTDH, MTHFD2L, MTUS2, MYO5B, N4BP1, NAAA, NADK, NAGS, NAMPT, NAP1L4, NCOR1, NDUFV2, NECAP2, NFAM1, NFIA, NFKBIA, NFKBIE, NFKBIZ, NLK, NMNAT3, NOL12, NOL3, NOL4L, NRROS, NSD3, NTN3, NUB1, NUCKS1, NUDT21, NUP98, NXT2, OGFOD1, OGFR, OPN3, OSBPL8, OTUD5, OTULINL, OXNAD1, OXSR1, P2RX7, PAG1, PALLD, PAPOLG, PAQR4, PAQR8, PARP10, PARP12, PCNX1, PDCD1LG2, PDE12, PDE5A, PDE6D, PDK3, PDP1, PDSS1, PDZD8, PHF12, PIP4P1, PKD2L1, PLA1A, PLEKHO1, PLXNC1, PNO1, POFUT4, POMGNT1, POU2F2, PPM1K, PPM1L, PPP1R10, PPP1R15A, PPP1R1C, PPP1R27, PPP5C, PRPF38A, PRPS2, PRRC2C, PSD4, PSEN1, PSMA5, PSMB10, PSMB8, PSMB9, PSMF1, PSTPIP2, PTAFR, PTGER2, PTGES, PTK6, PTP4A1, PTPN1, PTPN2, PTPRC, PTPRE, PTPRO, QPCT, RAB11FIP1, RAB27A, RAB35, RAB5C, RABIF, RALGDS, RANBP3, RASA3, RASAL2, RASSF2, RASSF4, RASSF5, RBM14, RBM15, RBM33, RC3H2, RCAN3, RERE, RFK, RFX5, RGS11, RGS12, RHBDF2, RHOJ, RHOU, RIGI, RNASEH2B, RNF151, RNF19B, RNF213, RSPH3, RTP4, RYR1, S1PR3, SAMD10, SAMD9, SAMHD1, SBNO2, SCAMP1, SCART1, SCO2, SEC61A1, SECTM1, SEMA4A, SESN3, SETD9, SFT2D2, SFT2D3, SGMS2, SH2D3C, SH2D4A, SHFL, SHISA3, SIGLEC10, SIGLEC7, SIKE1, SIN3A, SINHCAF, SIRPB1, SIRT5, SIT1, SKIL, SLAMF9, SLC17A1, SLC25A24, SLC25A28, SLC28A3, SLC2A6, SLC30A1, SLC39A8, SLC41A2, SLC45A4, SLC71A2, SLC8A1, SLC9A6, SMCR8, SNAI3, SOS1, SOS2, SOX5, SP100, SP2, SPAST, SPEN, SPPL3, SPTLC2, SRPK2, SS18, SSR1, ST3GAL1, ST8SIA5, STAG3, STAT5A, STOM, STX11, STX6, STYX, TAF8, TAGLN2, TASL, TASOR, TASOR2, TBC1D10A, TBC1D5, TBC1D9, TBXT, TENT4B, TES, TET2, TET3, TGFBRAP1, TGIF1, TGOLN2, THRAP3, TIMP3, TKT, TLR6, TM9SF3, TMEM248, TMEM38B, TMEM50A, TMPO, TNFAIP3, TNFAIP6, TNFRSF10A, TNFRSF10B, TNFRSF14, TNFRSF1B, TNFRSF21, TNFSF15, TNIK, TOR1A, TOR4A, TOX, TRADD, TRAFD1, TRANK1, TRIM69, TRNAU1AP, TSPAN14, TTC39B, TTC7A, TUBE1, UBALD2, UBE2L6, UBQLN1, UBTF, UPF1, USP10, USP18, USP48, USP7, UXS1, VAMP2, VAMP5, VCPIP1, VEGFA, VPS4B, VPS53, VSIR, VTI1A, WDFY1, WDFY4, WDR6, YDJC, YWHAZ, ZBED1, ZBTB6, ZNF280B, ZNF322, ZNF407, ZNF41, ZNF445, ZNF609, ZNF641, ZNF664, ZNFX1, ZNHIT2, ZSCAN20, ZSCAN30
Column: 41598_2020_74391_MOESM1_ESM.xlsx-Supplementary_Data_11-Data_S11_Darkgrey_module_gene_list
Caption: of genes significantly up- and downregulated in LA can be found in Supplementary Data **S1**  Supplementary information 1

Paper: PMC7562741 (part 2 of 4)
